Paper: PMC11484935
Source: Rummagene, which extracts columns of genes from supplementary tables. Genes are given as human symbols even where the study used another organism, and not in the table's order.

Column: 41598_2024_74874_MOESM2_ESM.xlsx-Supplementary_Table_1_diffSig_F-Unnamed_0
Genes (164): AIM2 ANKRD22 APOBEC3B APOL3 ASPM BIRC3 BUB1 C1QA C1QB C1QC C3AR1 CACNA1H CALHM6 CAPG CCL18 CCL19 CCL2 CCL20 CCL4 CCL5 CCL8 CCNA2 CCNB1 CD27 CD38 CD3D CD44 CD48 CD52 CD53 CD74 CD83 CD8A CDKN3 CENPK CENPW CHI3L1 CKS2 COXFA4L3 CRP CTSC CTSS CXCL10 CXCL11 CXCL13 CXCL9 CXCR6 CYBB CYP7A1 CYRIB DHRS9 DLGAP5 DOCK11 DRAM1 DTL EFEMP1 EMILIN2 EPSTI1 EVI2A FABP5 FCER1G FCGR2A FCGR2C FCGR3A FCN1 FPR3 FYB1 GBP1 GBP2 GBP4 GBP5 GNMT GPNMB GPR18 GPR65 GSTA2 GZMA GZMB GZMK HLA-DMA HLA-DMB HLA-DRB3 HLA-DRB5 HPSE IDO1 IFI30 IFI6 IFIT3 IFNG IL18 IL32 ISG15 ISG20 ITGB2 ITM2A KCNN2 KIF20A LAIR1 LAPTM5 LCK LCP1 LGALS3 LILRB2 LYZ MAD2L1 MCUB MND1 MNDA MSR1 MTHFD2 MX1 NCAM2 NCF2 NCOR2 NDC80 NLRC5 NUSAP1 OAS2 OIP5 PCOLCE2 PLA2G2A PLEK PSMB9 PTPRC PTTG1 RAC2 RARRES1 RGS10 RNASE6 RRM2 S100A11 S100A9 SAA1 SAA2 SAMD9 SAMD9L SAMSN1 SCPEP1 SLAMF7 SPINK1 SRD5A2 SRGN STAT1 SULT1E1 TAP1 TAP2 TFEC THBS2 TLR8 TMIGD3 TNFAIP8 TNFSF13B TOP2A TPX2 TREM2 TRIM22 TYMS UBD UBE2L6 UBE2T VAMP5 VSIG4 WARS1 ZWINT

Column: 41598_2024_74874_MOESM10_ESM.xlsx-Supplementary_Table_9_hub_Immun-Unnamed_0; 41598_2024_74874_MOESM11_ESM.xlsx-Supplementary_Table_10_hub_Immu-Unnamed_0
Genes (5): CD53 FCER1G GBP1 IL18 ITGB2
